Paper: PMC9808060
Gene lists read by software from the paper's tables and supplementary files (Rummagene). Names were converted to human gene symbols, whatever the organism studied; row order is not kept.

Column: fmolb-09-991425.nxml--Gene
Caption: KAT2B, and ISG15. The detailed descriptions of the six diagnostic signatures are listed in **Table 2**  Detail information about the six hub genes identified by machine learningCD38PTPN11NOTCH1TLR7KAT2BISG15
Genes (6): PTPN11 KAT2B CD38 TLR7 NOTCH1 ISG15
